Paper: PMC8567461
Source: Rummagene, which extracts columns of genes from supplementary tables. Genes are given as human symbols even where the study used another organism, and not in the table's order.

Column: DataSheet1.XLSX-S_Table_2-Unnamed_1
Caption: Click here for additional data file
Genes (211): KCNB1 HSD11B1 AADACL4 AMPH FGB ORM1 KLK3 DEFA4 CEACAM6 SYT9 IGFBP2 CSDC2 NPBWR1 RBFOX1 ITGAD FOXL2NB DEFA3 TUBA3E SLCO1B3 PRL LYZL1 ENTPD3 APLP1 MCCD1 SPOCK1 C11orf86 MAGEC2 RBP4 EPX HOXD1 STAC2 HOXD10 CRISP3 S100A3 PRG3 PADI4 PGLYRP1 MEDAG GNG4 OR7G2 TLX3 HNRNPD RGS22 OMD KCNK4 LRRN4CL SBSN KERA CCR8 DPP6 MGST1 CHRDL1 ZP4 COL4A4 FOXE3 MAOB CALML3 P4HA3 PNMA2 F12 HOXD11 KCNH1 EPYC FOXL2 GREB1 C22orf31 GCNT3 OR5B12 IL19 WNT16 HOXA1 GSTA1 ADCY1 EXOC1L TCN1 BHMT2 PRSS58 HTR2B MS4A3 BHLHE22 GALNT17 PRAMEF14 FGG IGFBP6 TRIM51 NAP1L2 STMN2 RPRM UCHL1 ELANE ESM1 APBA2 AADAC OLFM4 SST F2R RBP1 PPBP COL4A3 FABP12 STAR SLC35D3 HOXD9 GAL PTH WNT10B CHI3L2 AADACL2 PLIN1 DNAJC12 MMP27 AZU1 PRTN3 HHLA1 GLB1L2 LTF CNR1 PDZK1IP1 KLHL13 ARSL SHISAL2B TMEM45A IL1A ANXA13 FAM110C TNR TRIM67 RIMS4 HMX3 WNT4 PCBP3 TAS2R1 GAS1 NPW TFF3 CLEC1B ATOH8 DMBT1 CFAP96 CYP7B1 GALNT13 SERPINA3 S100A12 IGFBP1 WT1 DKK1 TBATA BRINP2 SNAP91 RNASE3 BOD1L2 MCIDAS ISLR EPDR1 DIRAS2 ALOX15 PRSS57 NTRK1 SHISAL1 CEBPE AVPR1A CCER1 HP PRUNE2 CCDC122 ZC3H11D TMEM132B GSTM5 TNFRSF8 COL26A1 B4GALNT2 ANHX ROS1 GRP SH3GL2 ANKRD66 LCN2 PAEP WNT5A CBLN1 TMEM59L PRAMEF12 TREML1 CILP ABLIM2 CEACAM8 MPO FGA NDP CAMP LUZP4 RXFP1 RORB GRAP2 TRPC4 S100A8 MMP8 ALDH1A2 HEPH GRIA3 CRLF1 TRIM48 PABPC1L2B SPTSSB SOAT2 UBE2QL1 RASD1 KRTAP4-12 DEPTOR BPI SCARA5

Column: DataSheet1.XLSX-S_Table_7-Supplementary_Table_7_Top-significant_BH_adjusted_p-values_0_05_between_genome-wide_placental_gene_expression_and_maternal_lipid_profiles; DataSheet1.XLSX-S_Table_7-Unnamed_1
Caption: Click here for additional data file
Genes (202): TOPAZ1 OR7C1 OR7G2 KIR3DL3 SCGB2A1 CHRNA4 MMP27 CYP11B1 GOLGA8T SLC22A8 KRT31 TAAR1 GPX5 ARL14 ERCC6L2 THAP9 CNBD1 OR1C1 KRT25 LOC102723971 CETN1 MSGN1 UGT2A3 SNTG1 KLK11 RAET1L UGT2B11 CD164L2 EN2 SCGB1C1 RBMY1D F13B TSPY10 DMRTB1 DCTN4 KRT73 GPR15 PASD1 LY75-CD302 S100G UGT1A9 LCE1B GJB6 NEUROG2 MT3 FEZF1 TFDP3 SYCN CT47A12 CCR8 UBQLN3 SPATA16 DNTT SPRR1A NCR2 GTSF1L SPACA5B MAS1L SIX6 TRIM49 KRT85 BTNL2 MTARC1 PHOX2B IL13 KLHL1 EPS8L3 UGT1A8 NTSR2 OR11H1 H2AP PGAM2 SNCB GLRA1 CFAP95 SLC2A2 KRT6C GSC C14orf39 APOA5 LGALS7 OR2T5 PCDHA11 MTNR1A RGS7BP FOXE3 KPLCE OR2A4 ENAM OR6B1 LYZL1 PCDH8 CSF2 KRTAP1-3 ZNF24 PRSS58 PRAMEF14 KRTAP27-1 LCE3D USP17L21 CCER1 TMIGD1 RPRML NR1D2 KRT6B NPY PRR32 MYH7 C11orf87 OR6F1 PRAMEF11 LCE3E TRIM39-RPP21 EDARADD KRTAP9-1 LIPI OCSTAMP DEUP1 BPIFB4 ZAN JADE3 KRTAP5-10 SPIC MUC22 OR2A12 FOXN4 CCL1 EN1 SPINK7 TAS2R8 KRTAP10-2 OR11G2 SAA4 GAL3ST3 GPR149 DBX1 KRT33B SLC25A19 NCBP2L MRGPRX2 SOST GFY TAS2R50 MARCHF8 ADNP2 LY6L ASTL MCUB MC3R RIMBP2 A3GALT2 MUC17 CEACAM18 KRTAP19-5 HMHB1 DEFB132 CPNE6 LRIG3 MAGEC2 ANHX ZNF280D EPC2 MAB21L1 NANOS2 SPRR2A LUZP4 CT45A5 PYDC1 PDX1 TAS2R41 TAS2R39 OR10P1 F11 OR9I1 OR52E2 GPR25 SHCBP1L KCNJ4 TNFSF12-TNFSF13 A4GNT RTP2 OR52E4 ALOX12B BHLHE22 PLA2G12B KLK5 ISX LRRC3C URAD ALX4 GRP OR8D4 CD1B POU3F3 TSTD2 FOSL1 INSL5 NEUROG3 CCDC70 PAGE5 DRD2 NT5C1A
